Gene lists read by software from the paper's tables and supplementary files (Rummagene). Names were converted to human gene symbols, whatever the organism studied; row order is not kept.

Genes (100): SLAMF1, ARMC9, LAMB3, TRAF1, CD80, CCL1, TNFAIP6, DUSP1, WNT5A, CXCL3, CD38, FOSL2, SIPA1L1, NAMPT, CSRNP1, RSAD2, GCH1, IRAK2, TM4SF1, ITGB8, LY6E, CXCL8, IFI27, GPR132, SH3PXD2B, IL15RA, IER3, CMPK2, PRKACB, CCL20, VEGFA, NAV2, CTDSPL, ICAM1, LAMP3, TBC1D4, TNF, ZC3H12A, ZNF652, GJB6, PTGES, OGFRL1, TNIP3, G0S2, FAM124A, OSM, INHBA, ETS2, CKB, GAS2L3, RHOH, IL1A, MAMLD1, PDE4B, SERPINB2, PTGS2, CCL4, RCAN1, IL3RA, IDO1, DUSP5, NT5E, STAT4, ABTB2, MMP1, CCR7, MYO1G, MCOLN2, RGS18, GBP1, HS3ST3B1, SLC1A2, CLCF1, CCL5, SIGLEC1, FPR2, SCARF1, ITGB3, KDM6B, CFB, IL7R, HEY1, STAT1, TLR2, SOCS3, CXCL2, C1QTNF1, IRF1, BIRC3, ISG20, MET, EREG, SGPP2, CDCA7L, LHFPL6, IL2RA, PGBD5, TFPI2, IL1B, IL23A
Column: 11658_2018_90_MOESM1_ESM.docx-0-Gene_symbol
Caption: Overlapping of all the DEGs from three comparisons was performed by Limma [**1**]  Table S1. One hundred three common DEGs from all comparisons (|log2(fold change)| > 1.5 & adjusted p value < 0.01). (DOCX 29 kb)

Genes (320): ADA, ZDHHC9, KIAA0513, ABHD6, PDE4DIP, LDLR, PTGR3, CD1D, TMEM140, MOB3B, CTNNB1, OPTN, TNFRSF10A, SLF2, PARD6B, RBBP6, FUT8, CCNA1, DAPP1, SP140L, NR4A3, SDE2, TMEM117, TP53, CATSPERB, RNF141, LACC1, ABHD10, HENMT1, APOL4, DIPK2A, NIN, SLITRK4, KLF4, PXK, MRPL35, ZFP36, BLZF1, TNFRSF9, P2RX7, TBC1D10C, ANKRD37, STAU2, RNF44, TNFSF9, TGFA, PARP10, TSHZ1, RNF144A, DLL1, SNX30, TJP1, NUDT7, ZNF780A, UBE2L6, COL5A3, MVB12A, WDR91, ASB13, PLD1, CXCL11, METTL21A, LYRM7, AMIGO2, PCMTD2, PHACTR4, PAX5, TRAFD1, INPP5F, ZBTB21, ZBP1, GADD45B, SH2D3C, TNFAIP2, RNF166, GPATCH11, BPGM, SAV1, LRRC25, SPATS2L, NR1D2, TRIM14, RAB24, NEDD4L, SLC25A28, CASP10, RBL1, BMPR2, PPP1R3B, MCM6, NKX3-1, ZNF107, CLMN, KCNMB1, ANXA2R, IL22, MAP3K7, ZBTB46, HAPLN3, PTPN22, SP110, MASTL, NECTIN2, GPR157, TRIM56, ARID5A, GNAQ, LDAH, C1orf53, NUB1, C15orf61, FILIP1L, PER2, CXCL10, HMBS, NCS1, GMPR, ELL, KCNE3, GNB4, SEPSECS, TBL1XR1, CD44, APOL2, IL12B, SHFL, TRANK1, TCHH, YPEL4, EVI2B, SLFN5, ARHGEF40, GFPT2, DENND5A, IL36G, RAB11FIP1, OMA1, SVIL, DHX58, ARHGAP18, NFATC1, REL, FLI1, IL27RA, PNPT1, FAM13A, PSIP1, ATG4C, C16orf54, MB21D2, LIF, ATG16L2, TRIM26, SLAMF7, ANP32A, DENND5B, C11orf96, INPP4A, ABCC5, EIF2AK2, JAK2, ZNF362, CSF2, TRIM22, ARL5B, CPEB3, TIFAB, RMDN2, PARP14, ITPRIPL2, PRAM1, TRIM5, STIMATE, SRGAP1, SERPINE2, CLEC2D, ASCL2, PPM1K, CLEC4A, ST6GALNAC2, PPAT, PMEPA1, NAA40, ARRB1, TTC8, ATF7IP2, STXBP1, RAD9A, SP100, PANX1, KBTBD7, SLFN12, DHRS9, SKA2, IFT80, TRIM21, PTX3, PIGM, NCR3LG1, ETS1, IVD, NLRC4, B3GNT7, ARHGAP15, KLHL24, USP42, OGFR, TMEM217, PPP3CA, APPL2, STAT3, RHOU, PVR, UTRN, TRIM25, DZIP3, NUPR1, ASPHD2, RUBCN, IL7, MRTFB, LPCAT4, CHD9, HES4, TENT5A, PARP12, N4BP2L1, TGFBR2, CD300LB, USP2, CMTR1, POP5, ADAM28, CASD1, ATOSA, XIRP1, PSPH, MYC, CDYL2, TDRD7, MLKL, CCSAP, CACNA1A, RUNX3, RAB8B, GLCE, TMEM268, THAP2, GTPBP1, HNMT, MEGF9, MBLAC2, RCBTB2, TPBG, ARHGAP35, PPARGC1B, ADPRS, GTPBP2, N4BP1, OSGEPL1, DCP1A, FRY, CORO1A, SSH2, DNAJC6, PHF11, CCDC85B, SLCO4A1, NCOA7, STAMBPL1, STOML1, PRKAR2B, ZEB2, C2CD2, TSLP, CD69, DTX3L, FAM216A, DUSP7, MITF, CGAS, NRP2, NT5DC1, ASPH, BATF, APOBEC3G, SRGAP2C, GALNT3, MBNL2, SMARCA2, PAK1, MFNG, PMAIP1, KIAA0040, PGAP1, LCP2, ARHGAP26, NT5C3A, FAM199X, CASP7, RASSF2, FERMT2, CEBPA, DYRK3, RHOBTB3, ANAPC7, VWA5A, SPATS2, FGD2, NOD2, LSS, DYRK2, PARP11, SCO2, NEDD9, SPTLC2, IRF4, GPC3, ZFP36L1, THYN1
Column: 11658_2018_90_MOESM2_ESM.docx-0-Gene_symbol
Caption: shown by the Venn diagram, 103 common genes were significantly changed after 8 h, **2**  Table S2. Three hundred thirty-five DEGs obtained in Comparison 1 (|log2(fold change)| > 1.5 & adjusted p value < 0.01). (DOCX 30 kb)

Genes (50): BMERB1, MICAL2, BTG1, LY86, SLC24A3, TUBB2A, RASL12, MARCKSL1, ADGRG2, TMT1B, ORM1, RRAD, SORBS1, SERPINE1, LAT, NDRG2, FABP3, C22orf42, SPATA12, STMN1, HPGDS, CRTAM, ITPR3, MNDA, MDGA1, ACAT1, TRIM32, TBX21, TAGLN3, C1RL, CHST2, TNFSF8, CYBRD1, DDAH2, ITGA7, RHBDD2, NCAM1, DGAT2, EBF1, MGAM, SLC51B, MSC, COL7A1, TMEM37, CDCP1, CPVL, HOPX, ITGB7, TLE1, TBL1X
Column: 11658_2018_90_MOESM4_ESM.docx-0-Gene_symbol
Caption: shown by the Venn diagram, 103 common genes were significantly changed after 8 h, 2**4**  Table S4. Fifty-one DEGs obtained in Comparison 3 (|log2(fold change)| > 1.5 & adjusted p value < 0.01). (DOCX 17 kb)

Genes (218): AIFM2, SLC29A1, ATP1B4, FOSL1, GIMAP8, SLC16A1, SERPINF1, SLC43A2, SORD, PLEKHG2, RAB11A, PINLYP, ARHGEF9, PLA2G12A, GNA15, DNPH1, ZMAT3, MT1X, TLR5, SLC39A8, TMEM97, RNF128, AREG, TTF2, SIK3, MAPRE2, FXN, C22orf39, M1AP, TRIM37, NUSAP1, MMP3, GPAM, KIAA0930, CD180, EHD3, CBX5, MACROH2A1, ITGB5, GRAMD2B, ZBTB44, EBPL, RGS20, ABAT, ITPKB, IL31RA, IMPA2, PTGS1, CD1E, C2, SAMD4A, CCNB2, MT1HL1, RAB11FIP4, EPHB6, GINS1, PRXL2B, PNPLA1, ASB1, KDM7A, RAP2B, MT2A, MCM2, RAD51AP1, SAMSN1, AGPAT5, HADH, EEPD1, NLRP3, ZBED3, LAD1, ZBTB8A, LGALS3BP, ACSL5, ACAT2, NCAPG2, GALM, SPARC, STING1, AGPS, TXNDC16, LRP12, CYSLTR1, ADISSP, TECR, NRGN, LAMP2, ETV5, SLCO4C1, ANGPTL6, THEM4, TNFRSF21, ABHD2, PPP3CC, ENTPD7, ARID3B, JAG1, MAP3K9, FA2H, CADM1, ZNF677, MARCKS, SSR1, STUM, DCUN1D3, MT1G, LDLRAD4, PLEKHM3, TNFRSF4, CD36, FHL1, HILPDA, IL32, SCARB1, MT1F, JAML, HPS3, CCDC50, PSMB9, MCM7, EMILIN1, VSIG4, ARID5B, TMC8, AMDHD1, NDST1, ASAP2, PFKFB2, SNRNP25, ASB2, ALDH7A1, NLN, SLCO2B1, GLIS3, BST2, STAP2, DHFR, ULK2, CDK5RAP2, ARL10, DPEP2, SYNJ2BP, MAD2L1, GLCCI1, SERPIND1, CAMK2D, FITM2, SP140, SOCS2, SLC12A2, CENPU, GPD1L, NIBAN1, XYLT1, PCYOX1L, ABCC4, ERMP1, CYRIB, SESN2, APOL3, EDN1, KCTD15, KLF11, ACACA, MT1M, CD59, C2orf76, RHOBTB1, ADORA2B, LAMTOR3, ADD3, PSME2, PAQR8, MT1H, USP31, CD93, HPSE, SLC46A3, NINL, KCNJ1, ADK, MS4A14, PNRC1, ZMYND15, NFKBIZ, ATP8A1, SLC25A29, DSP, ABI3, C11orf21, RTN4R, HNRNPDL, CKAP2, XPNPEP3, FPR1, FCGR2B, TPCN1, MTR, DNAJC21, OSBPL3, USP46, STAB1, PRKCA, CASP4, TNFRSF11A, STK17A, XPOT, ACSF2, SAP30L, CHI3L2, RADX, VAPB, LTA4H, IL4I1, BRI3BP, CARD16, TTK, HBEGF
Column: 11658_2018_90_MOESM3_ESM.docx-0-Gene_symbol
Caption: from different S. aureus exposure times (Fig. 1). As shown by the Venn diagram, 10**3**  Table S3. Two hundred twenty-seven DEGs obtained in Comparison 2 (|log2(FC)| > 1.5 & adjusted p < 0.01). (DOCX 25 kb)

Paper: PMC5966896
